Gene lists read by software from the paper's tables and supplementary files (Rummagene). Names were converted to human gene symbols, whatever the organism studied; row order is not kept.

Genes (37): CCL11, CCL14, CCL16, CCL17, CCL19, CCL2, CCL21, CCL22, CCL23, CCL25, CCL4, CCL5, CCL8, CXCL12, CXCL13, CXCL16, CXCL17, CXCL9, IL10, IL12A, IL12B, IL13, IL15, IL16, IL17C, IL17D, IL17F, IL18, IL1A, IL2, IL24, IL26, IL33, IL34, IL36B, IL36G, IL6
Column: Table_3.docx-0-Correlated_Gene
Caption: 4, 5, 8, 11, 14, 16, 17, 19, 21, 22, 23, and 25 ( **Table S3**)  Click here for additional data file

Paper: PMC8832494
